Source: Rummagene, which extracts columns of genes from supplementary tables. Genes are given as human symbols even where the study used another organism, and not in the table's order.

Genes (16): NCAPD3 SPEN ALMS1 UBR4 FAT4 MYOM1 LRP1B TP53 ANK2 HYDIN TTN UTRN BDP1 TSC2 STAG1 PCDHGA4
Column: eoaf038.nxml-Table_2-Gene

Paper: PMC12783088
